Paper: PMC10158611
Source: Rummagene, which extracts columns of genes from supplementary tables. Genes are given as human symbols even where the study used another organism, and not in the table's order.

Column: pg-33-79.nxml--Genes
Caption: al., 2005; Neale et al., 2005; Olsson et al., 2005; Tochigi et al., 2005, 200**6**  Emotion dysregulation review resultsSLC6A4, COMTBDNFOXTRFKBP5SLC6A4TPH2DRD2, DRD4ER
Genes (5): BDNF FKBP5 OXTR SLC6A4 TPH2

Column: pg-33-79-s001.xlsx-Data_extraction_-_association_s-Gene
Genes (42): APOE AR BDNF CACNA1C CD38 CELF4 CHRNA5 CNR1 COMT CREB1 CRHR1 CRHR2 CYP2A6 DRD2 DRD3 DRD4 FKBP5 GAD1 GAD2 GC GRIN2B HSD11B1 HTT MAOA MDGA2 NOS1 NPSR1 NR3C1 OPRM1 OXT OXTR PDE4D PER3 PLXNA2 PSEN1 RBFOX1 RGS1 SLC6A4 TH TPH2 VDR XBP1

Column: pg-33-79-s001.xlsx-Data_extraction_-_association_s-Gene_1
Genes (16): BCHE BDNF COMT CRHR1 DRD3 DRD4 DTNBP1 FGA GABRA6 GAD1 GAD2 MAOA OXTR PENK SLC6A3 TPH2

Column: pg-33-79-s001.xlsx-Data_extraction_-_association_s-Gene_2
Genes (7): AVP CHRNA5 CRP DRD2 RGS2 TH TPH1
